Source: Rummagene, which extracts columns of genes from supplementary tables. Genes are given as human symbols even where the study used another organism, and not in the table's order.

Genes (7): NDE1, MKLN1, NCAM1, PAFAH1B1, LIFR, GAPDH, ELOVL5
Column: ACN3-9999-0-s001.docx-0-miRNAs_Genes

Paper: PMC13530336
